Paper: PMC8107810 (part 1 of 2)
Source: Rummagene, which extracts columns of genes from supplementary tables. Genes are given as human symbols even where the study used another organism, and not in the table's order.

Column: 41422_2021_510_MOESM2_ESM.xlsx-Tcna_screen-Unnamed_2
Caption: EXTL3 were also greatly enriched (>10-fold) from our screens (Fig. 1b; Supplementary information, Table **S1**)  Supplementary information, Table S1
Genes (2380): R3HDM2 CYP2C9 ZDHHC15 LAMC1 SLC25A17 ZNF780B TMEM151B ZSWIM1 TGFB3 TENT4A MMP8 ASPH CIDEA KLHL6 ZNF662 MIP SNX11 ZNF784 SBF1 PHF11 DYNAP RPL7 SPTA1 PIPOX VPS39 ZNF687 CFAP90 HIVEP2 PATZ1 FYRD1 DLX4 TNMD CBFB TBC1D23 OR5K3 MXRA7 UCP3 POLA1 GPRC6A GALNT4 ARHGAP19 BCKDHA FHIT ARHGAP28 TGS1 HELZ2 BLTP1 ZNF484 TATDN3 TSGA13 UBN1 IFNL3 CRLF3 NRGN DNAH14 ACSBG2 OR1L1 MAPK8 PPIAL4D GABRE CD93 SRM CCDC152 EARS2 ACBD6 ODAPH PRAMEF9 GALNT3 VAC14 GSN RPS28 DDI2 ERMP1 DNAAF19 BRD3 GBX1 CRTAP ZNF705A METTL16 KCNK1 MARCKSL1 USP54 MACROD2 GJA5 SLC22A13 FLACC1 FLVCR2 FSD2 CYTH2 DGAT2 WNK3 ABL2 ZNF596 TP53TG3 EMP3 SEMA3C GTSF1 MMP28 UBQLN4 IVL EHD3 C9orf72 DLX1 ZNF197 RIF1 XAGE1B GAA CCDC7 VAMP3 CCDC191 OPRM1 CST9L NIFK SIL1 ACOX2 KSR2 MITD1 ABCG5 SPIRE1 SPATC1 ZFP30 VCAM1 PPP1R42 DLG3 ZBTB41 NDUFA8 PSMD9 ABCA7 SLC9A7 COL4A3 CLEC12A TRIM47 ARHGAP35 B4GALNT1 CHD4 INO80E GRIA3 TRIB3 IL33R SNX27 NUDT11 GGA2 MATCAP2 HOXA7 GPR4 FAM156B ITGA4 TMEM212 LNX1 MTCH2 CES2 MYT1L MR1 COPS6 RNF166 DPP4 NCBP3 NDUFC1 NRSN1 OR2D3 WDR72 APP DRAXIN SPECC1L SERPINB10 JMY TNC AAGAB HSDL1 H2AC20 MGST3 NTNG1 ANKLE2 VPS26C ABHD14B KCTD18 KIF24 WFDC10B SFT2D2 ARFGEF2 GIPC1 PIK3C2G FAM185A DDX51 B4GALT7 MTMR11 FAM53C ARL4C MTNR1B EFCAB7 ZNF281 TRIM5 CLDN7 LRP3 FBXO47 TAS2R13 MED15 RBM7 ATP6V0D1 GFRA2 SPON2 CNIH4 CMPK2 ADCY10 DPYSL4 PHYKPL GALNT1 POMC INPP5A TRA2B SQSTM1 PSORS1C1 DMBX1 ACSS1 TOMM6 ZNF750 C1orf54 NXPH1 NRG4 NAALADL1 RPL26L1 MYO3A JADE3 CREBBP INSYN2A S100A8 ASIP CARHSP1 ACER3 SLC45A3 G6PC3 AKR1A1 F5 LYZL4 EIF1AY TPSAB1 MGAT3 GAK PNPLA7 H1-1 KPNA7 SMOX CPN1 ICOSLG NAF1 UNC45B COL3A1 ACVR1 GNAI2 TMCO6 ARMC6 BAALC IL31RA B3GALT6 KCTD6 OR4K13 DCAF8 TIPE1 XAGE5 GON7 ADAT2 BEST3 OXR1 FICD CFAP45 LRRC66 SAMD12 OR10V1 CT47B1 NAIP ZNRF3 PALM3 GLT1D1 CHD1L RECK SLC5A11 PTPRS LAX1 C7orf33 NKAIN3 WIZ NTAN1 ME3 SDC3 PINK1 TENT5D NRIP1 TCEAL1 RRP15 TAFA2 S100A5 ANKRD36 FERD3L FASN SULT1B1 RRAS GLOD4 YEATS4 IGFBP4 MTERF1 ADAM29 EMX1 SRSF11 PGBD2 SPC24 PCGF2 C19orf47 MAPKAP1 CYBA CERKL NTSR2 ZNF709 PSMC1 HSPA13 PRRG3 C15orf61 ADGRF3 RFPL4AL1 MT3 CDK11A C9orf40 WFDC5 CACNA2D1 RAB27B SERPINF1 RANGRF EFHC2 GALNTL6 WDR4 PRR11 LIPM BMP3 OR13C2 MAPK15 SLC34A1 NT5C1A L3MBTL2 PTPRK FBXL18 UBR3 CD40 TRPM7 TMED7-TICAM2 OR6C65 GJD2 TNK1 ITGAX RABL6 CFHR1 LMBR1L LRCOL1 DNAH10 CDCP2 NAA38 SLIT3 ATF7IP ST3GAL4 FGF20 ADAD1 SLC15A3 PSME4 KLHL27 OSER1 MAP10 ATP11C CYB561D1 KRTCAP3 ALDH9A1 NUP37 OR1N1 RCCD1 USP36 KLRG1 TRPC4AP ATP6V0E1 OTUD7B GALP PRDX5 RGS7BP FHL3 RP1L1 DOCK2 TEX55 MRPL23 PCDHGA11 EMC6 NOC3L BCL7C ARMCX5 USP49 PID1 SPAG8 CRIPTO MRPS10 SPRR4 TMEM26 KIR2DL1 DNAJB7 KRTAP9-1 TAFA3 ZNF594 EXOC3L2 SLC35E3 SLC16A12 KIF3B MCTP1 KCNA3 CCDC177 VWA1 FCAR L3MBTL1 SLC25A38 STK25 FAM209B FREM2 NPFFR2 HS1BP3 CGREF1 SULT1A3 CRACDL JAGN1 CD63 CATSPERQ C1QC H2AB3 PNKP OR2M3 ABLIM2 SLC18A3 TRIM6 PPY C11orf71 APOA2 ATP6V1E1 TRIM49C NPSR1 UBE2E2 SDR39U1 PITPNM1 SIGLEC1 MRPL50 DHX58 MAP3K20 STC1 FGGY TET3 FJX1 LGR5 AVPR1A FEZ1 ZGRF1 HSPA8 ILRUN TST COX10 DYNLT1 RAD21 C19orf12 POLR2J3 PPHLN1 ZNF703 MEP1B REV1 MPEG1 IMPG1 SYPL1 CSNK2A1 FIRRM NSFL1C CSTF3 SLC46A3 CLASRP FUT3 PDK2 DYNLRB2 CNOT10 GBP3 CDC14B H4C1 SUPT20HL2 SUFU PRDM2 ATP2A1 HARBI1 SGSH C5orf63 PRRG2 RUNX2 HSD11B1L TBL1XR1 COA3 UBQLN2 CA6 FKBP9 PIGM KYNU SNX13 KCNK13 ZNF546 IDH3B CPXCR1 AMIGO3 WFDC1 GRAMD1A NCK1 NUPR2 C6orf118 IRF2BP1 EIF5 ALDH7A1 DDX1 ADAR AP2A1 CYB561A3 KAT2A NXPE1 EGFL8 MIEF2 TRAPPC3L FZD8 MMP17 STK3 MAPKAPK2 CNKSR3 NENF PPRC1 HOXD12 TESPA1 KDM1B PGLS KLK11 ZNF565 SOST SNU13 SEC11C YTHDF3 ARV1 BANF1 EIF2AK3 BMP8B MTHFSD GARIN1A EPRS1 C12orf60 VSTM1 ZNF513 ARHGAP36 EVI5L FAM151B LDLRAD2 ZNF534 POU3F2 CCDC63 DHPS RNF217 KPNA1 CD247 ARMH3 SCAND3 SMKR1 MLKL GNAT2 DCAF8L1 OR51T1 CTPS2 F8 LCE1D BTK ANKRD27 GET1 B3GAT3 UQCC2 PNO1 HIRIP3 HMOX2 FTHL17 TYRP1 USP45 AICDA INTS12 RNF187 ZSCAN2 KRT7 EVX2 BMP1 ANKRD61 POGZ BCL11B CXCL17 SEC61A2 SERPINA3 LAMA2 ANKRD34A LRRC52 ANKRD30A ITGAM PARP8 IFIT2 PI4KB CIMAP1B TOX4 ACE2 SNAPIN CDC34 TTC39C HDDC3 GEM SLC17A9 LYPLAL1 RHEBL1 ARMH1 LIN52 AGAP9 PIP5K1A SYDE1 NDFIP1 MBD2 PPP1R27 UCN2 CBX5 FMNL1 ZNF263 IL4I1 ANKRD23 SLC48A1 UAP1 CD24 ASB10 NRCAM MOXD1 LRP5 KRTAP12-3 SVOP ESR2 VIM PLAGL2 HDHD3 ELAPOR2 PRAMEF13 ADM5 EMC9 OR5T2 SORBS3 RYK DICER1 SNAP91 NPBWR2 WDR31 PHF19 TSLIG1 PNLIPRP3 LAPTM4B EEF1A1 DXO ATG4C C9orf50 EVA1A SH2D2A UPF2 OR5M11 MEPE RNF6 PRIMA1 KCND3 CPNE9 FLYWCH2 EMILIN3 ZFP2 RSPH9 THOC2 KIAA0753 SHANK1 OR56B4 OR4N5 ENTREP2 ANXA8 RABEP1 KLF8 PABPC1L2B ANKRD24 CBX1 PKHD1L1 EXT2 KRTAP5-10 ROM1 GAL3ST2 KY KLRF2 ZNF609 REG3G ATP6V1H TREML1 TP53BP2 ZMYM6 VPS51 ATP6AP2 NRAS NME4 NLRP13 RTP2 FAM107A SYT17 AHR EBNA1BP2 OAZ3 AMOT DNAJB9 ANO1 UCP2 BOLA1 USP31 CLEC4C SRPK3 CSPG4 CHCT1 KRT81 HECTD1 NEMP1 SFTPA1 CCDC175 LRP12 CD74 SIAE CASKIN1 KRT2 NOXRED1 DCTPP1 ITFG1 KRT5 KCTD20 CD1D PATJ ZP3 DNAJB5 MPO TDRD1 YY1AP1 FGF19 PTPN14 HLA-DQB1 NCR3 ENPP5 ASCC1 SEMA4A BOLA3 JPH1 QTGAL MRPL34 CASD1 CIB2 AOPEP ZNF324 SLC8A3 PCSK7 ZBTB7A CCDC82 KLF14 UBXN2A ZNF407 ABHD6 SAMSN1 DEFB105B CYB561D2 ECT2L STK11 TMEM236 FYTTD1 MYL12B ARRDC3 SAMD7 BAIAP2L2 SENP5 CDK5RAP2 DHX34 NIPSNAP3A OR51G2 ADGRA3 AP1AR MELK ZCCHC18 RNF38 MRAP2 RSAD1 AGPAT5 BCL2A1 BNIP1 CTNS MAP4K1 GLRX3 REEP4 SEMA4F FGD5 POLA2 TRIM50 EPG5 ENPEP GUCA1A CDK2AP2 SPMIP5 ADA2 PCDH8 TMF1 PGA5 FAM89B SLC44A5 RFC4 HPN VSX1 MORC4 HERC3 PLXDC1 PCDH1 SACK1D SH2D4A ATF5 ACTL6A BAGE5 RSPO3 MYCL RYR2 CDC23 SYNE1 BTBD9 GJB7 CTSE NFKB1 CACNB3 CCL18 GBA1 DDR2 NIF3L1 ZNF791 SLC7A11 TTC28 PFN2 SPATS2L RBBP7 CELF3 ACKR3 TBC1D10A CHTF8 CHRM4 CLEC3A IL2RG ECI1 SPHKAP OR5F1 CTRL USP17L5 RAB39A PCP2 NUBP2 INTS11 MS4A14 ZMYM1 ARMH4 KIAA2013 MBD3L5 FADS1 HEATR6 MPP1 KRTAP19-8 PTGR1 HSD17B14 CDHR2 CNST CISD2 RTL5 HMCN1 PIN4 SHFL SCG2 RACGAP1 LRTM1 AKT2 ATRAID LMNA SKOR1 XTBD1 HCN3 HSP90AA1 MX2 CCL28 ZNF454 PIGP XKR4 CACFD1 RNASE13 ZNF540 AHNAK CRTAM ONECUT3 ETFDH RTL10 HNRNPA1L2 CACNG6 ZNF629 RNASEK CCK FBXL16 CFAP70 SPCS1 LRRFIP2 EXOC1 TIGD6 PICALM NUTM2A DOCK5 KLHL13 DNALI1 KDM7A RFX8 DMWD SOX21 ERAS KLHL7 RPL31 EPPK1 SPDYE1 C4orf51 HBQ1 MIMS2 SF3A2 SPATA31C1 RNF7 ONECUT2 IL12B ARID1A DSG1 POPDC2 DNASE2 CCNJ PARP10 MYO1G BTN3A1 TKTL2 PODXL2 CCL4 SH3BGRL3 GLP2R ASCL3 FCGR2A BSPH1 DCHS1 OR4D11 HAGH DHFR2 ROBO3 H2BC11 USP6 RAX CHTF18 ACCS HCRT C2orf72 FBXO45 IL21 CELA2B RIPPLY3 ZNF133 STAU2 ACOT11 KCNH8 GIPR RNF149 SOX18 PLXNB1 RIIAD1 SYNGR1 KRTAP5-8 CREBZF ANKRD66 RUNX3 KRTAP5-9 CLMB EHF TMEM186 CDH20 CEP192 ADAMTSL4 SMAD7 OR10R2 NIBAN3 FYN FREM1 SLC35B2 SNX14 EREG TSPAN32 HJV IGFBP3 KCNK17 PRUNE2 MLLT6 COL22A1 NUDT16 ZNF438 ATP1B2 TANGO2 EHD2 CAMTA1 STX3 TSPEAR DUOXA2 TFAP2D ZMAT3 NPDC1 SELE PCDHGB5 CCDC146 NUDT12 DECR2 TRPC7 SSC5D SHLD1 ATG12 PRR14L LCOR USP32 PKP3 GNA12 PLA2G7 NT5C3B DLX5 DPYSL3 ZNF571 ZDHHC13 TIMELESS PCDHGA3 RET ZNF649 ZNF414 IL13 PEX39 MDGA1 H2BC9 GNPTAB XPO6 LCA5L OR11L1 ADAM12 OASL RWDD2B RNF31 NOPCHAP1 SPANXN5 NIPAL1 WT1 MSL1 EGR3 PAEP FGFR1 GP1BA CSDE1 MRPS9 CFAP69 DENND4A STMN4 ATXN2L ITPA TRIP11 SCAF4 RFESD SPCS2 KIF18A BCL9L C1QTNF9B MYL11 NPY2R LPAR4 CCDC88C ETV3L MUC22 PTGS2 GUCY2C TNFRSF12A IRF7 SLC4A10 VCX2 IFNLR1 KIFBP CLDN17 F2 PLVAP PHLPP2 TNFAIP8L2-SCNM1 SSTR5 IGF1R NSUN4 SMAP1 ANXA3 MCAT PHF12 TRAM1L1 ARL13B CRABP2 SPRTN UPB1 OR10G3 DCAF4 KIAA0513 SLC10A4 UBTD2 ZNF200 CNOT9 C18orf63 RBMXL3 ZC3H4 ISG20 MIA3 TECTA ZNF2 ACVR1C CD160 POM121L12 ATP6V0B H2BC18 IFT56 ITGA11 MATK ADIPOR1 CDCA7L VNN2 ASZ1 DHX8 NOL6 MICOS10 TNFRSF10A ANXA11 ANKRD1 LCN9 OR52N1 RABIF DCLRE1B IQCE RIOX2 PRKCE ARHGEF40 CT83 RPS4Y1 PRSS35 LYG2 SLC35D2 RIC1 GPR139 KHDC3L BCLAF1 ABCC8 DEFB104B APOO ENTREP3 CLCN1 ZNF100 EBF1 LY6G6D LNP1 COMMD4 F11 RLN2 SFN REEP6 IFIT5 SP100 SPATA18 TBC1D10C PHGR1 LIN9 RBM4B DHX30 MED7 GAGE12J PRPF40B CARD10 C3orf52 GABRA5 RIMS2 WNT2B GRIK4 ABT1 CYP39A1 NUCB1 PEX10 NSRP1 ZNF528 POU5F2 MS4A6A KLK3 ATP6V0C RPA3 KLHDC1 MMRN2 THEM4 KRTAP22-2 UGT2B11 PRODH BTNL9 API5 PRAG1 GSDMB EIF2AK2 ABHD12 ZMYM5 FCRLA ZNF783 RGS19 CDKL5 FLT4 ACY3 PIK3R1 PANX2 PDGFRA ZNF236 ARHGAP23 RC3H1 LRRC8B GGT5 TENM4 HSD17B6 TGIF2-RAB5IF CLHC1 CD3D CPA5 AIG1 IFNW1 PXDN TIMP4 NUP62CL INPP5F PAXBP1 H2AC17 RHAG SPAG11B ZNF729 OR52I1 FABP3 CABP4 TEKT3 ZNF706 SDR16C5 TBC1D24 SPTBN5 DDX21 HOXA1 CCDC159 SMARCB1 KNTC1 HMGN3 CLEC17A TNP1 CENPU CT47A9 ITGB1 ZNF493 USP4 JPH2 MBOAT1 GOLGA1 MRM2 CYP2S1 GPRC5B OR9K2 KRTAP10-7 IER2 CLSTN1 CPLANE2 TMEM115 POSTN TUBB CADM3 LRRC37B CCDC122 TRMT10B WFDC10A DYNLT2 SLC60A1 SLC4A2 FBXO21 CD48 SLC16A3 RIPOR2 PNLIP HCAR2 KATNAL2 NFKBIL1 SLCO5A1 C8A TMUB2 PPP1CB TPM2 FBLN1 NPHP4 HEY1 SYNPR CDC16 TMED8 SECISBP2L SCUBE1 FBLN2 TMEM147 GPR63 OR2A42 SAMD4A RAB5A EML1 CNTF RPS6KL1 TEDDM1 SCAND1 MFAP3L PPP2R5B PRKG1 PACS2 RCOR3 NOL9 KCP CLEC4F GLRA1 BRSK1 MILR1 DMTN GP6 CYP4A22 RGPD5 C1QL4 CLK1 SSX7 BAGE PTCHD4 ITPR1 METTL21A OR2T1 CSF2 SERPINB6 HBZ FOXP2 NPHP1 MED29 LECT2 CMTM7 TAGLN2 UCK1 HESX1 ZNF821 USP40 FAM133A ZMPSTE24 TM2D2 CIBAR1 LPAR3 SMIM13 CDR2L RSPH14 NLRP8 CEPT1 CD83 TMEM31 AMN TSPAN2 COL21A1 ATG4A EMC7 OR6K6 MSX1 TIMM8B SPG21 GCNT4 CHPF2 ERI3 MPC1 ZNF267 RBPMS2 FBXL7 TGM6 SMIM8 SEC14L4 KLHDC3 BATF2 STUM CYP4X1 NCR1 OLR1 NCOA4 FOXG1 HLA-DOB BHMT ZNF365 ZSCAN29 BCO1 OXCT2 OR11H12 UGP2 TPRX1 RAD17 PCSK6 TAFA1 APRT PATE4 MICAL2 CHRND NDRG2 OBP2B C1QTNF9 DAB2IP ELF3 TMEM63A TSSC4 MBD3 WNT16 VANGL2 PSG3 PRAMEF10 ZNF99 AFF4 GLS CCDC33 ZNF813 GABRB2 H2BC26 EYA3 KIF13A HMOX1 DMAC1 ZFAND3 C3orf80 TCEAL9 ATP1A4 ABHD1 REL RBMY1E GCNT3 RPTN NDUFS4 ZFP28 EPS8 HELQ OR1I1 DNAJC4 FAM76B NADK2 ESCO1 BNIPL SGPL1 ATP6V1F CEP19 ST8SIA2 SLC44A4 CYP4A11 RAD51D PDF LHFPL2 MYH15 ZNF768 FMC1-LUC7L2 SRCIN1 PSMD14 RSPH4A MOGS OR4S2 XPNPEP2 GALNT10 ECHDC2 RNF125 BMP5 ENKD1 OR2L8 RUNDC3B PPP1R11 SEC22A OR4L1 KDM1A HIC2 CTRB2 MTPAP CSF1 CCT5 PXDNL TBX10 ADRA1B GNAI1 RGS17 FAM20C C20orf141 MINDY1 CBR3 POLQ RELL2 SAR1B NXPH2 PIP4K2A LATS2 PARP1 RBBP9 MAN2A1 TAF13 ADAM32 MAP4K5 CPA6 COL9A2 DPY19L3 HSD17B11 TMEM86B LILRA3 TSPAN33 NBPF15 ATF3 H2AC21 IL23A GJD4 TUBA1C CRYBA2 B3GALNT1 TMEM214 PGF CIRBP PRKCG ALDH5A1 PCDHB10 RNF145 NPY4R YWHAH LHPP HOXC11 SLIT1 ZC3H10 GPR84 ACOT9 ATP6AP1 CABP1 PTGER3 PATL2 EMC1 ERVMER34-1 RD3L MEIOB CALR BACE2 TMC7 CYTH1 METAP1D RS1 BLCAP HS6ST1 SOHLH2 TTC7B STAP2 C2orf66 CTAG2 ADAT3 CFAP61 EID2B MIA POLR3K CPA1 POLH KRT23 CLDND2 HS6ST3 SENP2 ATP5MK ZDHHC9 MACC1 ZFP91 FAM124B SUSD1 RHBDL2 CDK7 KLHL26 KIAA1958 NFRKB CDC25C CCDC97 VSIG8 CHTOP ARMCX2 TGIF2LY OR8G5 ZSWIM7 TMEM94 LZTS2 SMC1B SLC17A2 B3GALT2 NME2 LETMD1 LRRC14 CEP72 CCDC144A OR2M5 ATP5F1D TTC39A ANKRD33 ATF4 KRABD3 NAA16 GCGR CTSL ZBTB48 URB2 BTN2A1 R3HCC1 TMEM220 CD1E C8orf82 ALDH8A1 METTL13 CDC42EP2 XPR1 MBTD1 SLC25A16 RMC1 TSPAN11 MFSD8 NLRP4 RPRD1A ZBTB18 NAXD KRT222 SLC26A3 KCNA4 USF3 KCNJ5 CKAP2L GREB1L BPIFB3 RDH12 SHISA4 RAET1G OR2L13 TENT5B DYRK4 MAPDA CLEC12B RPA1 SBNO2 SREK1 FHL1 GASK1A SLC41A2 NCS1 EIF3K CDH19 DAND5 RAB11FIP3 TRIM21 MAB21L1 MEOX2 JUNB C1orf50 PRRT2 DTX2 PRSS38 ATP6V1G1 MS4A6E AAK1 DARS2 CSHL1 MUC5B SLC17A1 ASAH1 PBK SYT7 LCA5 MRE11 MAP7D2 TAS2R9 CLSTN2 EPPIN-WFDC6 GARIN4 FAM131C NAIF1 DYNC1LI1 CDCA5 PDLIM2 LRRC10B RTP1 NNAT NDUFB7 BTC HLA-E NFATC2IP PIGX SVIL SC5D LRRC4B ATP6V0A1 ALDOB HEXA SLC44A2 ADAM15 CNTNAP3 OR52B4 METTL1 CREB3L4 USP20 LRRC4C HOXA4 NARF ZNF576 DRG1 ZNF250 TRPM1 CLDN3 ZNF793 UBL5 NT5C1B SLC16A6 HUS1 APH1B TRIM63 IFITM10 GPAA1 FBXO42 NOTCH1 RHEX DELE1 ANKRD54 EGLN2 ZNF385D TRIM11 PPP2R3C IFT22 RLIG1 STRN3 THRAP3 SMCHD1 UPK1A ZNF19 GALE SVEP1 TAFA5 TMEM235 GPR146 ZP4 TXNL1 TAS2R19 ARHGEF1 SLC28A3 COX6A1 HOOK2 LYPD6 EIF2S1 PXT1 GSK3A NLRP3 ACOT6 BORA AJAP1 RINL SERPING1 SRC AGPAT4 MOSPD3 SOCS7 SERHL2 SPAG16 ZNF222 TAS2R43 OR10H4 IL1R1 CCDC116 KLK4 THOC7 GLRX ZNF354B DGLUCY CNRIP1 PIAS1 PLSCR2 SERPINB9 C9orf43 LOX SH2B3 VEZF1 ABCC6 MS4A7 OSR1 PARL NBR1 CFAP95 SLC25A36 ZNF430 UNC13A ZNF320 USP15 USP51 LLGL2 RAI1 ZNF462 LYZL1 NAA11 PROZ PAM16 LSM6 CELF6 BCAS1 GP1BB KLK14 OR6C76 SMPD2 TMEM225 ZNF45 PCDH11X MDP1 SERPINB12 FOXR1 CCDC181 TRIM74 NUDT13 SMYD4 FAABTP GLIS2 DEFB110 MAPK6 RTBDN INAFM1 SLC22A6 GPHA2 GRM1 P2RY4 RAB14 MARCKS TRAFD1 FOXH1 JADE2 DLG2 OR5L1 PM20D2 KDM2A TPBGL SPRR2F KCTD10 SSPN TAL1 CCNF CFAP126 PMAIP1 C19orf53 AFG1L ANO5 MAGEA3 EXT1 GNG3 PTGER1 C2CD4B TMPRSS4 TCEAL2 KLHL8 LPCAT4 GTSE1 COA4 CSNK2A3 LRRC7 CHRNA2 TRIM14 USP11 CWH43 CMTM4 NKAP ZNF592 KIFAP3 CYP51A1 RHD GRAMD1B ZNF471 SIRAL1 HPR OIT3 TAS2R4 HNRNPDL EPB41L1 POGLUT3 THEM5 TMED1 STX8 TFAP2B SNX2 ACTL9 FLG AKAP6 APOBEC2 PGAP3 TSN SLC30A1 PROC SMIM14 MPP4 ING5 OTUD6A CABP5 TMEM179 RHOXF1 ADAM17 APOBEC3A_B KIF13B MYO5C FAM221B STIMATE-MUSTN1 CREBL2 TNFSF4 RFPL3 DEPDC4 PPARD SFTPD ITGA7 STAG3 BBC3 INSYN2B GNB2 GTF2H4 ASIC4 NME7 ZC3H12B TRMT1 DPP8 PTP4A1 NEK6 SPI1 SFXN2 CLEC1B NDUFB9 GPATCH2 PIK3CB PLK4 CTAGE15 GPRIN3 CCDC166 TOMM70 RNPS1 RPS6KA6 PLIN3 PLEKHN1 HPSE TEAD3 GDF10 S100A3 NKX2-4 CCL26 DOK1 WDR91 NGF YPEL3 USP17L3 PIGG BGLAP ZNF397 THBD METTL23 ZNF143 NUP42 ZNF665 OR5K4 KAT6B SAA1 SERTAD1 KIF9 OCIAD1 TUBGCP5 TRPM4 PTGFR CLC HS3ST6 SBSPON FHDC1 PAPPA2 RMDN3 CA7 H3C11 SYCE1L CLEC1A ZNF735 ELP2 MGRN1 TMOD3 ZSCAN4 KCNA10 BAD COL16A1 MEFV OR2M2 VN1R5 NLGN3 MLLT11 HDGF COL12A1 EPGN CDK5RAP1 ZNF383 TOR1AIP2 EIF3M BABAM1 DDX3Y FERMT1 GRM4 TLCD4-RWDD3 MMP24 MATN4 PIAS4 RGS22 OR8J3 ASAP3 EDARADD CDC42EP5 C6orf120 ZNF106 MATN3 CIDEC SUMO4 CLCN5 MT1H EGFR SIPA1 CCDC85B CRY1 SPATA33 DNAJA1 S100A11 GTF2H1 SNX20 RB1 ADCY9 ACP3 DCSTAMP THAP10 CRADD AP3M2 ZC3H13 PPP1R1A TMEM39A THNSL2 MINK1 BORCS8-MEF2B MAF GLRA3 AGPAT1 OR5AS1 DRD2 MBL2 RBFOX1 KLF7 HPS5 ATP10A ACSL5 CR2 COX19 OR5W2 FCGR1A SUCNR1 SLC5A5 ZNF772 NUDT21 DPP9 CPN2 FAM24A CTDSP2 RICTOR MCM7 PTPN21 FOXR2 SLC11A1 GPATCH2L MACROH2A1 SLC25A43 GNA11 KIF12 ADCK5 ODAM WHR1 AK3 ZBTB46 FGF12 CHST14 CFAP77 CTTNBP2 C11orf52 SPATA31F1 OR6S1 HUNK MAGI3 FOCAD PALM STK36 KRTAP19-6 MBLAC1 KCNJ15 BRME1 IHH GPR137B BGN H4C5 ZNF473 SLC9A9 APOA5 NFKB2 APBB3 FRMD1 SLC17A5 NAPEPLD CDC14A ABCC1 TMEM176B ALX1 DCBLD2 PCYOX1L SLC22A7 MYB ADI1 LCE3C FXYD2 AGBL3 OR4C12 ADH1B RAP1GAP2 NHLH2 RDH10 CDK14 SPINK4 PTPN7 EFNB2 ZCCHC17 MIGA2 NIT2 TLDC2 EGR4 ANGPTL4 EXOC8 ANKRD35 C18orf21 TMEM245 ARMCX5-GPRASP2 TYRO3 GALK2 SPPL3 PRDX3 TRMO KHSRP GPRASP1 TRO CSK IGSF1 AKR1B15 CXCL9 NAXE MTRFR DEFB112 MYT1 BLTP3A DRD5 RNF148 SLC25A4 NQO2 DDX4 ZNF728 IFFO2 MAN2B1 BHLHA9 FABP5 TBC1D31 IGSF3 ATP13A5 GPR162 SULT4A1 FAR2 RAB19 RND1 VIPAS39 RAET1E CHL1 MS4A8 EGFL6 GNG4 ZEB1 STAB2 TXNL4B MATN2 SERPINC1 RFNG OR4S1 TMEM86A TRAF2 SPSB2 ZNF488 MCCC1 GOLGA2 ELAVL4 RTP4 SAV1 CLP1 CLIC4 ATP6V1B2 MAGEA12 NADSYN1 ERVW-1 FILIP1 DHRS2 OLAH TMIGD2 NSUN3 ALG3 PATE2 SLC10A1 GIGYF1 LSM12 CD38 NKX6-1 GRB10 TFF3 DHX16 RASAL2 TAF4B RLF BEX3 CMTM2 MYNN GPR119 TNIP3 KRT6C FBXW5 TMEM62 SPACA7 HEPACAM ARMC8 TMEM88 SLC7A8 TPCN1 CIB4 PCDH11Y ZNF319 CRISPLD1 NAA35 LY6G5C PCDHGC5 DOP1A RAB11FIP1 NF2 BTBD18 C1QA EFNA1 CMTM1 ADRB2 ZBTB26 LRCH1 PRDM6 ARHGEF25 ENTPD7 CD244 TMC2 MYH9 EXTL3 SLC4A5 RDH8 RASAL1 ARL14EPL CACNA1C METTL2A OR1D2 KCNMB4 SLC27A6 PHTF2 CDK16 XAGE2 TCTN1 FBXO9 TM4SF4 TCF19 DPP3 IDH2 RFX5 GSC PPP1R9A FKTN SLC67A2 LRSAM1 TRNP1 TPST2 AQP5 CYP46A1 OR4M1 SPSB3 MAMLD1 NCOA2 CENPT TRABD IL6R NEK8 POU4F1 C12orf57 TEX44 ACAA2 PCED1B C8orf33 PDHB TOX2 GTF2H2C ITIH2 LYSET TXNRD3 AP2A2 DHDH ARLN PDE3B SLPI DCLK3 SAMD5 ERICH1 DRAM1 ASIC5 SH3RF1 OPTC MICOS13 LTBP1 LGALS7B ERLIN2 NKX3-1 CLEC2D IQGAP3 CLINT1 UQCC3 DNASE1L2 ANKK1 LYPD8 SP2 FFAR2 CCDC54 EIF5AL1 GMNC TMEM253 ZNF221 SRSF12 KRTAP19-5 ECE2 CRB2 LCE3A ASB7 HERPUD2 OPN1MW2 EEF2K TENM3 PELI1 ATP2B1 FCHO2 OR7D2 TMEM192 PRL NOL7 TXNIP KCNMB1 GLYATL2 FBXW11 GAN TMEM121 AMMECR1 ATAT1 LEF1 MAEA SF3B2 EZH1 SEC23B ZNF586 FYB1 ZNF385B IYD DMRT2 TBL2 RBM6 SYT16 IFI16 THNSL1 CCNG1 TSHZ1 TOM1 PRAMEF12 OR11A1 PRTN3 SRRM5 ZDHHC1 CELF2 SH3BGR SRRD ZBTB24 SNRPB2
